Paper: PMC11231987
Gene lists read by software from the paper's tables and supplementary files (Rummagene). Names were converted to human gene symbols, whatever the organism studied; row order is not kept.

Column: v319.xml-Table_2-Downregulated_in_TF_compared_to_CF
Genes (16): CCR7 CD5 CD52 CD69 CD79A CFHR5 CXCL13 FETUB GIMAP1 IL21R IL2RG ITK NLRP12 P2RY10 RHEX ZSWIM1
